Paper: PMC11760956
Gene lists read by software from the paper's tables and supplementary files (Rummagene). Names were converted to human gene symbols, whatever the organism studied; row order is not kept.

Column: 42003_2025_Article_7514.nxml-Table_1-Nearest_gene_s
Genes (15): JMJD1C, ASPSCR1, XKR6, TENT4B, ANKFY1, DRAM1, SETBP1, RSPH14, SEMA3D, FCHO1, TCF20, AVL9, KLRG1, SLC27A5, MAPK1

Column: 42003_2025_7514_MOESM3_ESM.xlsx-SD6-Unnamed_21
Genes (13): KLRG1, JMJD1C, AVL9, ASPSCR1, MAPK1, RSPH14, SETBP1, TENT4B, SEMA3D, FCHO1, ANKFY1, TCF20, DRAM1

Column: 42003_2025_7514_MOESM3_ESM.xlsx-SD8-Unnamed_4
Genes (37): TNFRSF14, ROBO2, AGAP1, SDK1, ARID2, NRG2, PER3, CTBP2, PDILT, MEIS1, AK5, JHY, PABPC1L, NOL4L, EXD3, PATJ, ZDHHC24, RGS16, ADARB1, FTO, SAMD5, SYN3, TMCO4, MSRB3, INO80D, NRXN3, DYNC2H1, KDM4C, DLEU7, KSR2, S100PBP, PHACTR1, GNAO1, DGKG, BTRC, GNG7, AKAIN1

Column: 42003_2025_7514_MOESM3_ESM.xlsx-SD15-Unnamed_5
Genes (7): DRD2, RSPH14, KSR2, SEMA3F, RNASEL, GNAO1, STON1-GTF2A1L

Column: 42003_2025_7514_MOESM3_ESM.xlsx-SD16-Unnamed_3
Genes (370): TM4SF5, ZNF256, ZNF8, CNEP1R1, CAMTA2, UBE2G1, ZNF837, ZNF264, SEMA3E, MNT, ZSCAN1, M6PR, CCDC137, AURKC, MYADML2, GHRHR, NDUFA6, ZNF550, ARHGDIA, PCYT2, REEP3, TSR3, L3MBTL2, MEI1, DIAPH3, MRPL50, CCDC134, SKIC8, CYLC2, CHD9, ECI1, NOXO1, OR7A10, BZW1, RPS5, YDJC, INSL3, MAPK8IP3, PCDH17, INVS, ZNF548, FMOD, RNF151, CHMP2A, CIAO3, ALOX15, ANO8, SLC27A5, UBE2M, CCNF, PPM1F, SLC38A10, GP1BA, DESI1, SMDT1, B3GNT3, NEBL, GTF3A, MTIF3, NOTUM, PYCR1, PRSS27, ARL5B, ARID5B, FCHO1, SPNS2, SREBF2, SERHL2, CLEC6A, HSPD1, MAP1S, SDF2L1, ADO, ZNF329, LRATD2, A2ML1, ZNF543, OGFOD3, TCF20, EBLN1, ALPK3, ZNF497, ZNF592, OR3A3, CSNK1D, PDPK1, P2RX1, SEC11A, CABCOCO1, HEATR3, GTPBP3, CDC45, IGSF21, ZNF773, RAB3A, UFD1, FAHD1, PFN1, SPNS3, HGS, NMB, TYW5, ELOA2, SEC61B, SIRT7, POU5F1B, RAB36, IDH3A, CHTF18, COLGALT1, RP9, MZF1, ZNF324, NME3, ATP8A2, STX17, NUP37, BAIAP3, ZNF586, RAPGEF2, MLST8, RRP7A, TRPV3, RIMKLB, TMEM221, NSUN6, ZNF365, JMJD1C, ZBTB45, ZNF418, AOX1, JAK3, ZNF304, RPL18A, ZNF17, CYLD, ASPSCR1, UQCC4, PDE8A, IFT140, RAC3, XRCC6, PDE1C, PSTPIP1, TMEM204, SLC28A1, SIN3B, A2M, GPS1, FBXL16, CHPT1, RANGAP1, VN1R1, OXLD1, ERP44, HS3ST6, SYNGR3, TPSAB1, ZBED6, TTLL12, PTX4, ZNF544, DRAM1, PLPPR1, ZNF446, ZNF154, SEMA3D, PZP, PPIL2, WDR73, CCDC124, NCBP3, ENO3, MRPS34, TELO2, NKD1, ZNF547, ETFDH, RPS2, UBE2L3, CHADL, TDRD3, ZC3H11A, LMF1, OR7A5, AICDA, HSPE1-MOB4, C4orf46, MAPK1, PDGFC, ZNF671, ZIK1, SGO2, TENT4B, KIF1C, PAFAH1B1, ATP2A3, GNPTAB, PHETA2, YPEL1, CRAMP1, CDX2, FOXK2, ANAPC11, SGSM2, ZNF189, PPID, A1BG, TOP3B, NIBAN3, ZSCAN2, NPB, NOD2, CYB5D2, RSPH14, CDK1, INCA1, ZNF530, PHC1, SNX20, HEXD, ZNF587B, HSPE1, MINK1, ARFGAP3, SPATS2L, RHBDF1, MYBBP1A, SLC39A12, FTCDNL1, ZSCAN22, GNG13, UNKL, IFI30, ZNF134, RIMBP3C, PGLS, GFER, ATP2B4, METRN, BMPER, CIB2, KCNN1, NIF3L1, KCTD18, WBP2NL, FNIP2, LMTK1, SEMA3A, LZTR1, NDUFB10, MOB4, TSR1, EPG5, PHF5A, EGR2, ALYREF, C1QL3, RPUSD1, KBTBD2, ZZEF1, RHOBTB1, MPG, CLK1, TBL3, SLC5A5, RPL3L, SLC27A1, MPV17L2, TEF, TNFRSF13C, ALDOB, PARPBP, LNX2, CEMP1, MED11, CYP2D6, NT5C3A, SETBP1, ZSCAN18, MEIOB, RTKN2, ST8SIA6, PEAK1, BOLL, MALRD1, CAMKK1, PMM1, RFNG, NRBF2, PLCL1, IGFALS, ZSCAN4, CCDC57, ZNF772, POLR1D, GOLGA6L4, C2orf69, NAGA, ADCY7, KLRG1, CYBC1, ZNF584, THAP7, LRRC45, CCDC154, MSANTD3, EME2, RNF167, F2RL3, ARRDC2, ZNF324B, ACTL8, NFAM1, CSDC2, ACO2, VMO1, TBC1D2B, CLCN7, PLXDC2, ZNF416, PPIL3, ACSBG1, CHRNA3, ARL16, TOB2, GNPTG, SNU13, ANKFY1, SPMIP2, ZNF749, GGT6, MED26, SOX8, BAAT, ALG2, FKBP9, SLC25A11, ZNF211, ZNF551, TSPAN3, ATP5MGL, ZNF471, POLR3H, CLEC4E, CAVIN4, SNRPE, PKD1, DCXR, SCIMP, SLC14A2, HAGH, ZNF419, GPR12, PPP3R2, UNC13A, E4F1, SHISA8, ZNF805, PDE6G, MYC, NUBP2, CACNB2, RCN2, BBS9, POLDIP3, ITGAE, CENPM, TRIM28, ZNF132

Column: 42003_2025_7514_MOESM3_ESM.xlsx-SD16-Unnamed_4
Genes (375): ANAPC11, SPNS2, ZNF329, ZBED6, CABCOCO1, SNRPE, ELOA2, ZNF324, C1QL3, NME3, HGS, NPB, ZNF586, GPS1, ADO, TMEM221, MAIP1, JAK3, ERP44, RAPGEF2, SGSM2, ETFDH, AURKC, ZNF416, TRPV3, CACNB2, WDR73, BOLL, ZNF584, HSPD1, MAPK1, AOX1, RHBDF1, JMJD1C, CHRNA3, CCDC154, RPL3L, TBL3, ZC3H11A, RAB36, NFAM1, TDRD3, PHF5A, CYLD, ARHGDIA, ALPK3, UBE2L3, ATP5MGL, MEIOB, RNF167, CLCN7, GPR12, MOB4, MYC, PDE6G, POLDIP3, CYB5D2, MAP1S, ZNF324B, A1BG, MNT, ZNF264, CHTF18, ZNF805, PRSS27, FAHD1, LRRC45, SETBP1, METRN, SLC27A5, TENT4B, PHETA2, RP9, TPSAB1, LMF1, TNFRSF13C, B3GNT3, IGFALS, HS3ST6, ZNF550, GTF3A, SYNGR3, PDGFC, HEXD, SEMA3E, HSPE1, SEMA3A, TMEM204, ALOX15, RPUSD1, ZNF365, CAVIN4, SLC39A12, ACTL8, SCIMP, PPP3R2, POLR1D, DRAM1, KCNN1, RANGAP1, CENPX, SOX8, MALRD1, IDH3A, ZNF419, ARFGAP3, ADCY7, SERHL2, RNF151, CCDC134, ST8SIA6, UQCC4, ASPSCR1, PSTPIP1, ARL5B, CCDC124, HAGH, CDK1, PKD1, CHPT1, SEMA3D, SLC27A1, IGSF21, TSR1, STX17, CHMP2A, UNKL, HSPE1-MOB4, ZNF837, FOXK2, COLGALT1, SEPTIN3, TSR3, RAC3, L3MBTL2, PCDH17, PPIL3, LRATD2, MYBBP1A, TELO2, PEAK1, UNC13A, FKBP9, MRPL50, TTLL12, PDPK1, ZNF587B, ZNF497, M6PR, E4F1, SNX20, TM4SF5, CHD9, BZW1, ZNF446, BBS9, MAPK8IP3, ALG2, NKD1, YPEL1, OXLD1, CYLC2, THAP7, MEI1, GTPBP3, TRIM28, WBP2NL, PTX4, PLCL1, RRP7A, BAIAP3, IFI30, GHRHR, SKIC8, SDF2L1, SIN3B, MSANTD3, NOTUM, LNX2, ZNF256, SEC61B, SLC28A1, ZNF592, CLEC6A, CAMKK1, PGLS, ZSCAN4, PAFAH1B1, RIMKLB, RSPH14, ANKFY1, C2orf69, INCA1, ZNF154, POLR3H, ZNF304, RFNG, ATP2B4, ANO8, ZNF211, RAB3A, GNG13, CEMP1, CIB2, CAMTA2, MLST8, NAGA, OR7A10, ZNF548, TSPAN3, GNPTAB, SEC11A, YDJC, ARID5B, SLC14A2, ZIK1, XRCC6, CHADL, CCDC137, CIAO3, MTIF3, MED11, FNIP2, RNF225, TCF20, INVS, NOD2, MZF1, BAAT, CSDC2, GFER, CCNF, ZNF547, TRAPPC2B, ARRDC2, ZNF17, INSL3, PLPPR1, A2M, NOXO1, HEATR3, NIF3L1, DCXR, EPG5, ZNF471, KBTBD2, CSNK1D, CNEP1R1, ZNF418, REEP3, PPIL2, CDC45, P2RX1, ZSCAN1, ZNF551, PYCR1, FCHO1, POU5F1B, C4orf46, ZNF530, NSUN6, CDX2, PLXDC2, BMPER, SPNS3, ZSCAN22, SREBF2, ZSCAN2, SIRT7, SLC38A10, MYADML2, SMDT1, NUP37, PDE8A, F2RL3, ZNF189, NCBP3, PCYT2, MPG, KIF1C, ENO3, PHC1, NIBAN3, LMTK1, RPS2, NUBP2, A2ML1, SLC25A11, UBE2G1, RTKN2, ECI1, NT5C3A, FTCDNL1, KCTD18, TEF, CCDC57, PZP, TOP3B, RPL18A, OGFOD3, SHISA8, ARL16, NEBL, JPT2, EGR2, NMB, ZNF543, PARPBP, CYBC1, UBE2M, EBLN1, GOLGA6L4, ZNF773, RHOBTB1, ATP2A3, TBC1D2B, ZNF772, EME2, KLRG1, SPATS2L, VN1R1, SLC5A5, FMOD, CLEC4E, ITGAE, SGO2, MRPS34, GGT6, RCN2, DESI1, TOB2, ATP8A2, FBXL16, MINK1, NDUFB10, NDUFA6, ACSBG1, MPV17L2, ACO2, ZNF671, PMM1, OR3A3, PPID, CYP2D6, GNPTG, CRAMP1, PDE1C, ZNF132, SNU13, UFD1, ZNF749, CLK1, IFT140, RIMBP3C, ZZEF1, ALDOB, CENPM, SPMIP2, RPS5, GP1BA, MED26, DIAPH3, ZNF544, OR7A5, ZSCAN18, ZNF134, TYW5, ZBTB45, NRBF2, LZTR1, PFN1, AICDA, VMO1, PPM1F, ALYREF

Column: 42003_2025_7514_MOESM3_ESM.xlsx-SD17-Unnamed_3
Genes (186): CDH10, RPUSD2, ZNF691, CNTN3, COL8A1, CPNE7, HORMAD2, GAS2L1, GPR176, NEFH, KPNA3, IFI44L, SNAI3, MORC2, TOMM70, CAMTA2, PDZRN3, NF2, CCDC9B, FDFT1, ZNRF3, SHOX2, KIF1C, GLTPD2, ATP6V0B, EIF2AK4, CHMP1A, SLC22A31, SLC6A5, SLC25A11, MTMR3, MLF1, SPAG7, CST5, LIMK2, TRMT9B, RGMA, CCNL1, RCBTB1, NAV2, DPH6, PCNP, PIK3IP1, TIPARP, HTATIP2, MINK1, IVD, INCA1, RABEP1, VMO1, SVBP, ZNF778, SPRYD7, DMAP1, CST1, USP6, ADGRL2, LNP1, ZNF232, FSIP1, ERI3, CSRP3, EBPL, ADGRL4, RNF215, FILIP1L, RNF166, TBC1D23, PSMB6, ABI3BP, WDR7, PATZ1, CABP7, FLRT2, MEIS2, CTU2, TFG, PAX1, TMEM125, RFPL1, CEP97, GZF1, CLDND1, NDST3, INPP5J, TRAPPC2L, VEPH1, NKX2-4, ONECUT2, RNF220, BOD1L2, THOC5, OSBP2, ZMAT5, EMID1, TSLIG3B, PTGFR, SLC52A1, FAM86B2, PRMT3, SSTR4, KCNAB1, DCBLD2, IL17C, TMEM53, PIEZO1, TMCO5A, LIF, CST2, LONRF1, ADGRG7, THBD, IFI44, VPS9D1, TXNL1, BTBD19, BEST4, BUB1B, GP1BA, DBX1, IMPG2, PLD2, CDH15, THBS1, TRMT10C, FAM86B1, PABPN1L, TBC1D10A, KCNRG, CST9L, OSM, CCDC157, SELENOM, PAK6, SEC14L2, PHF11, ARMH1, KLF17, MTFP1, CMSS1, PTPN5, UQCR10, RASGRP1, ZDHHC13, ST3GAL6, NIPSNAP1, C8orf48, CYBA, ERMAP, DLC1, CDK10, CASTOR1, FRG2C, RSRC1, ZNF770, GPR15, NIT2, ENO3, INSM1, C17orf107, ARL11, SCIMP, NXT1, RPAIN, CPOX, SRP14, CDIN1, SLC6A9, SEC14L3, RNF167, TMEM45A, TRIM13, PTX3, APMAP, LEKR1, SPATS1, E2F8, SF3A1, CHRNE, NR2F2, FOXA2, AP1B1, ASCC2, SSR3, MRGPRX2, CST9

Column: 42003_2025_7514_MOESM3_ESM.xlsx-SD17-Unnamed_4
Genes (184): SEC14L2, COL8A1, PABPN1L, CHRNE, HORMAD2, CDK10, BUB1B, GPR15, SPRYD7, LEKR1, TBC1D10A, ZNF770, PCNP, FILIP1L, SVBP, ERI3, AP1B1, ABI3BP, PRMT3, HTATIP2, CLDND1, DPH6, TRMT9B, THBD, RASGRP1, ASCC2, ATP6V0B, CNTN3, VPS9D1, PIEZO1, IFI44, CYBA, TIPARP, PTGFR, LIMK2, IL17C, CPOX, ZDHHC13, PIK3IP1, EIF2AK4, CTU2, LONRF1, TFG, MLF1, CSRP3, FSIP1, CST9, LNP1, UQCR10, ADGRG7, BEST4, BOD1L2, INSM1, DLC1, ADGRL4, CEP97, NAV2, NR2F2, KPNA3, ZNF778, RFPL1, PDZRN3, PSMB6, C8orf48, SPAG7, SSTR4, CST5, GAS2L1, RNF215, E2F8, TMEM45A, IVD, TSLIG3B, C17orf107, FAM86B1, MORC2, THBS1, IFI44L, SSR3, PATZ1, NKX2-4, GLTPD2, VMO1, MRGPRX2, SNAI3, GPR176, TMCO5A, INPP5J, OSM, OSBP2, SF3A1, CDIN1, CST2, SLC25A11, RCBTB1, PTX3, CHMP1A, WDR7, SELENOM, KCNAB1, RNF220, RSRC1, EBPL, CASTOR1, CMSS1, CABP7, PAX1, EMID1, NF2, ZMAT5, PTPN5, RPUSD2, FDFT1, DBX1, VEPH1, ERMAP, ADGRL2, THOC5, TOMM70, ZNRF3, CDH15, KIF1C, CST9L, KCNRG, SEC14L3, ZNF232, SLC22A31, NXT1, RPAIN, MTMR3, LIF, USP6, RGMA, MTFP1, TRIM13, MINK1, TXNL1, CST1, SLC6A5, MEIS2, APMAP, KLF17, CCDC157, PLD2, NDST3, BTBD19, GP1BA, TMEM53, NIT2, SRP14, FRG2C, TMEM125, FOXA2, TBC1D23, SLC6A9, DMAP1, FAM86B2, SHOX2, TRAPPC2L, TRMT10C, RNF167, PHF11, CCNL1, ST3GAL6, GZF1, SLC52A1, NIPSNAP1, IMPG2, ARL11, NEFH, RABEP1, INCA1, FLRT2, DCBLD2, CDH10, CCDC9B, ENO3, ARMH1, CPNE7, ONECUT2, SCIMP, RNF166, CAMTA2, ZNF691

Column: 42003_2025_7514_MOESM3_ESM.xlsx-SD19-Unnamed_2
Genes (480): NICN1, TRPS1, MFSD2B, BDNF, ILKAP, ST18, RARRES1, KANSL1, STH, GOSR2, CIART, TOX3, LSAMP, MTMR3, KLRG1, SEMA6D, SIL1, SUSD4, CHMP7, PMFBP1, HP1BP3, MED9, JMJD1C, LRWD1, ALKBH4, AXDND1, UNC5D, HCRTR2, ZIC4, TAB1, COQ10B, SPI1, GALNTL6, CPLX2, SORT1, QRICH1, ROBO2, CALML6, TMEM52, SYPL2, KLHL29, DHODH, HNRNPD, AK5, DDI2, SLC3A1, SEMA3D, WDCP, SRF, SDK1, KPNB1, CTBP2, SIRT1, SLC27A5, RNASEL, RNF4, NMD3, PHF2, ATP2A1, RGS16, TFAP2B, ZIC1, UBA7, NAB2, WNT3, FAM185A, DDC, HEXIM2, SLC38A2, CLN5, SLC18A2, IGF2BP1, SAAL1, DAB1, CELA2B, TTBK1, EIF2AK4, GNB1, ROBO1, CDHR4, OR5B2, USP4, MOB4, ARL17B, CYB561D1, KLHL30, TXNL4B, MAD1L1, C3orf62, A2M, NADK, NMB, PPIP5K2, SNAP91, PHACTR1, CALN1, MTMR9, COPZ2, MMAB, SMC1B, MFHAS1, IP6K1, IPO9, RPRD2, IST1, NSF, REEP3, ATXN7L2, FKBP9, PSD4, MPPED2, NCKIPSD, CBX5, SPMIP2, CYB561, OLFM2, WDR6, PHACTR2, ZNF592, ZNF789, UBXN2A, TMED6, GNAT2, KCNQ5, PRSS35, PAX5, RASA4B, BIN3, DENND1A, APOBR, CAMKMT, TMEM161B, DEFB134, USP49, MRPS21, ALG10B, ATE1, ECM1, MEF2C, GPC6, RNF123, CRADD, NRXN3, NOVA1, BSN, ATXN1L, KCTD10, CADM2, PDE1C, DAG1, PPP2R3A, AS3MT, FANCL, DNPH1, HOXB2, SNAPC5, TCF4, SGCZ, AP2B1, SEC11A, SEMA3F, PMPCB, ZFP57, CAMKV, MVK, POC5, EIF4G3, SCAF8, GIN1, FNIP2, SLC39A13, PTPA, MAPK8IP3, USP19, RBM5, HNRNPK, PDE4B, GMPPB, SACK1B, EGR2, MAST2, AMIGO1, BOLL, APOC1, SLC26A5, BEGAIN, NTM, ILF3, KLF7, RABGAP1L, PER1, ARHGAP27, SEC11C, THRA, ATP5MF-PTCD1, HTR6, FBXL3, ASCC3, AKAIN1, KCNRG, ATAD2B, HPR, GAPVD1, LRRTM4, TIPIN, PLCL1, GRB10, SH2B1, DIPK1A, ATP8A1, PTGER3, IFT54, IQCF1, IP6K2, SGF29, AGPAT4, DNAJC2, XKR6, GRK6, SOX6, MLF1, ACVR2A, MYO1H, C3orf18, ARHGAP15, ACBD4, CRAMP1, FIGNL1, ORAI2, TRPC7, INPP5E, MLLT10, TRIM13, GNAO1, VRK2, LONRF1, SKOR1, TRAIP, MSRA, ADGRL4, FCHO1, PDZD8, FBXO5, ZMYND10, MALRD1, SPPL2C, KLHDC8B, NOL4, RBFOX1, IHO1, LEMD2, MYCBP2, WDR73, PTPRD, CDH2, WIPF2, IMPDH2, HS6ST3, MAPT, SULT1A2, SKAP1, PRKAR2A, DOC2A, SAMD5, PATJ, IKZF1, PSMC3, MSRB3, MEIS2, FTO, CRHR1, HEXIM1, TANC2, PCDH15, EIF4G1, HERC4, TET1, AJAP1, TNKS, TBX6, PLEKHM2, DBN1, PCCB, CEP120, NAV1, CARD9, PLEKHM1, MAPKAP1, STX4, RTN4RL1, UBXN7, CA14, APOE, CRY1, BUD13, POU2F2, TUFM, UBE3B, ZBTB16, MAP1S, DIS3L, FNDC5, FOXP2, FGF14, SNTG1, NPEPPS, PAX8, TMEM108, TTC12, YARS1, DALRD3, MYBPC3, HLA-G, ZNF821, AMIGO3, ARID2, M6PR, NMUR2, DNMT3A, LIN28B, CYP2W1, CLN3, HTR4, PRICKLE4, KCNIP4, ZCCHC7, NEBL, TMEM204, FOXP4, PSMA5, HP, AUTS2, SYT16, FRS3, ALG10, LACTB2, IER5L, MYBPHL, C1orf54, S100PBP, NRBF2, KHDRBS2, PREPL, DIPK2A, CXXC4, MTNR1B, MON1A, NRXN1, RGS17, ENTR1, PAM, ERFE, ATP6V1E2, RASGEF1C, CIMIP7, TMEM247, YWHAB, OTX2, KCNJ12, PKP4, TBC1D5, TSPAN5, SIRAL2, TARS2, YTHDC1, PNMA8B, PER2, PPM1B, ZCCHC2, MST1R, KSR2, DCTN3, MACROD2, CUL9, PTK7, MACIR, TOMM6, PHC1, ANKK1, PACS1, CHCHD3, TCTA, HOXB1, L1TD1, MAPK1, MEIS1, SH3BP2, STOML1, RHOA, CPNE8, PIEZO1, PPM1L, NEMP2, PTPRG, GPR61, GIP, KCNT2, DOLPP1, SPTSSB, SHISA4, SPRYD7, ASB1, TPH1, XKR9, HIC1, DGKG, PSMC2, DRC11, VAMP3, NHSL3, UTS2, HEMK1, DNAJC16, CCDC71, HYAL1, DRAM1, GNAI3, SMAD5, DPYD, LMOD1, ZBTB45, HMGN1, GSK3A, EXOC4, TNFSF13, ZNF446, GRIK5, RASD1, ERI3, CACNA1H, PDZRN4, HSPE1-MOB4, RBM6, PMPCA, PRPF3, ERI1, TMEM116, SOX5, SCN8A, SLC6A3, PITPNC1, RASL10B, FBXL13, AURKB, STAG1, PRAG1, MARS2, NEK6, EPC2, IFT140, POLR2J2, FAT3, ANP32E, MAP2K5, ANKFY1, TNRC6B, ARIH2, CA10, PCSK2, SCAF11, DRD2, BLK, ERBB4, TCF20, CUX1, LRMDA, PRR7, ZFP91, SND1, RFTN2, MSL2, ELAVL2, TFEC, PTCD1, TTC36, SLC7A6, RASA4, PRLR, PER3, CD68

Column: 42003_2025_7514_MOESM3_ESM.xlsx-SD19-Unnamed_3
Genes (479): ATP6V1E2, ATP5MF-PTCD1, HLA-G, NEK6, PAX8, PREPL, MFHAS1, TPH1, TTBK1, GPC6, ZIC4, EIF4G3, CA14, CCDC71, AJAP1, CRY1, TNFSF13, SLC3A1, PRR7, MLF1, IST1, HERC4, RBM5, APOC1, WNT3, SND1, TMEM108, MAPT, FRS3, KPNB1, KLHL29, ZCCHC2, PLEKHM1, DNPH1, GAPVD1, L1TD1, HS6ST3, QRICH1, FKBP9, LACTB2, GPR61, TRIM13, DAB1, ATXN7L2, SNAPC5, AMIGO3, MMAB, NOL4, GSK3A, EIF4G1, ZFP91, USP49, SULT1A2, RASA4B, GALNTL6, DENND1A, DRC11, PNMA8B, WDR73, SPRYD7, ZFP57, PTPRG, XKR6, MACROD2, POC5, STX4, JMJD1C, POLR2J2, SPMIP2, KCNQ5, ALG10, AGPAT4, PDZD8, AS3MT, SH2B1, SLC7A6, KLF7, ELAVL2, CADM2, PTPA, TNKS, OLFM2, YWHAB, ASB1, CYB561D1, FOXP2, SACK1B, NAB2, DOLPP1, ZIC1, PRPF3, HNRNPK, SPI1, PDE1C, TANC2, RABGAP1L, ILKAP, TTC36, RNF4, PHC1, PPM1B, ERFE, WDCP, EXOC4, NTM, SEC11A, VAMP3, STH, SCN8A, STOML1, GNAI3, TNRC6B, HIC1, DPYD, ARL17B, PAX5, HMGN1, RBFOX1, HPR, TUFM, KCNT2, PSD4, MAST2, UBXN2A, PMFBP1, PLCL1, HOXB2, PTK7, IFT54, ZMYND10, CA10, POU2F2, ANP32E, FAT3, PIEZO1, SYPL2, APOE, PAM, SIL1, MEIS1, ZBTB16, FCHO1, SCAF11, PRLR, UBE3B, TMEM161B, NMUR2, SORT1, GNAO1, HTR4, IFT140, TFEC, CD68, SAAL1, CYP2W1, CEP120, PMPCA, ANKK1, SLC6A3, SRF, NICN1, FAM185A, ALG10B, UBXN7, SEMA3F, MTNR1B, LRMDA, FGF14, MAPK1, RGS17, SNAP91, MSRB3, DGKG, STAG1, MAD1L1, A2M, DIPK2A, AMIGO1, BSN, HYAL1, PER2, GOSR2, FBXO5, SKOR1, CUX1, ZNF446, NOVA1, RASA4, LOC730098, DNAJC16, CRADD, SCAF8, MAPK8IP3, MYCBP2, ERI3, XKR9, INPP5E, BOLL, PPIP5K2, TIPIN, DBN1, ZNF821, NSF, QARS1, HOXB1, ATXN1L, RBM6, MYO1H, USP4, DRD2, ACBD4, TMEM204, PCDH15, ROBO1, MAPKAP1, RASD1, FANCL, IP6K2, AKAIN1, ENTR1, AURKB, SLC38A2, DOC2A, SPTSSB, RTN4RL1, NMD3, PACS1, MAIP1, ATAD2B, MLLT10, FBXL3, PKP4, SGF29, WDR6, TBX6, CAMKMT, PRKAR2A, CARD9, SLC39A13, SIRT1, PCCB, CDHR4, PTPRD, HP, FBXL13, PDZRN4, DDI2, S100PBP, DIPK1A, TCF20, DNAJC2, PITPNC1, TARS2, AP2B1, PATJ, WIPF2, HCRTR2, LMOD1, TBC1D5, MARS2, LONRF1, PSMA5, NPEPPS, RASGEF1C, DALRD3, BIN3, LEMD2, HNRNPD, PHACTR2, MED9, KCTD10, CRHR1, CRAMP1, MVK, ATP8A1, CUL9, SHISA4, KLRG1, BEGAIN, ROBO2, SEMA3D, ZNF789, ASCC3, LIN28B, AUTS2, DRAM1, GIN1, CIART, PER3, TET1, MAP2K5, CIMIP7, ARHGAP15, IHO1, MAP1S, ECM1, SYT16, FNIP2, AXDND1, SLC18A2, NCKIPSD, TOX3, FNDC5, UBA7, MFSD2B, IGF2BP1, IKZF1, MTMR9, TCTA, IQCF1, TOMM6, UNC5D, NEBL, GMPPB, OR5B2, C3orf62, NRBF2, SOX6, NMB, C3orf18, EGR2, TFAP2B, CPLX2, IPO9, BUD13, GRB10, HTR6, COQ10B, OTX2, CDH2, IER5L, ZNF592, SIRAL2, EIF2AK4, ANKFY1, FIGNL1, SNTG1, NEMP2, ORAI2, ST18, IMPDH2, TTC12, ATP2A1, KCNJ12, DHODH, CALML6, PTGER3, DCTN3, CBX5, RARRES1, REEP3, HSPE1-MOB4, PSMC3, ALKBH4, FTO, PPM1L, HP1BP3, RFTN2, KHDRBS2, SLC26A5, MEF2C, PPP2R3A, CALN1, SOX5, CHMP7, HEMK1, NAV1, TSPAN5, MON1A, MALRD1, PRSS35, EPC2, HEXIM2, ERBB4, MSL2, APOBR, CLN5, CELA2B, LSAMP, YTHDC1, USP19, RHOA, BDNF, M6PR, PLEKHM2, RNASEL, SAMD5, TMEM116, YARS1, KLHDC8B, ARID2, MTMR3, SGCZ, PDE4B, ARIH2, ILF3, SLC27A5, SMC1B, PER1, KCNRG, RPRD2, ADGRL4, TRPC7, CAMKV, TCF4, CTBP2, MYBPHL, CPNE8, C1orf54, DAG1, PSMC2, ZBTB45, SDK1, TXNL4B, PCSK2, GRK6, TAB1, GRIK5, PHACTR1, MYBPC3, PMPCB, PHF2, COPZ2, NRXN1, KSR2, RGS16, ERI1, CXXC4, SH3BP2, SKAP1, CYB561, GNAT2, NHSL3, NRXN3, LRRTM4, VRK2, JPT2, FOXP4, PTCD1, MSRA, DIS3L, DDC, CHCHD3, CLN3, GIP, MACIR, LRWD1, MPPED2, MST1R, KANSL1, ATE1, BLK, MEIS2, DNMT3A, GNB1, TRPS1, IP6K1, KLHL30, ZCCHC7, TRAIP, TMEM52, ACVR2A, RNF123, ARHGAP27, MOB4, THRA, SMAD5, NADK, AK5, SEC11C, HEXIM1, DEFB134, SEMA6D, KCNIP4, SUSD4, SPPL2C, UTS2, CACNA1H, TMED6
